Paper: PMC10843322
Source: Rummagene, which extracts columns of genes from supplementary tables. Genes are given as human symbols even where the study used another organism, and not in the table's order.

Column: medi-103-e37103.nxml-Table_2-Gene_name
Genes (5): IL6, MMP9, RELA, SERPINE1, SPP1

Column: medi-103-e37103.nxml-Table_4-Target
Genes (9): IL6, MMP2, MMP3, MMP9, PPARA, RELA, SERPINE1, SOD1, SPP1
